Paper: PMC13649115
Source: Rummagene, which extracts columns of genes from supplementary tables. Genes are given as human symbols even where the study used another organism, and not in the table's order.

Column: ppat.1014665.s001.xlsx-MCL1_Top_100_Codependencies_f-Gene
Genes (100): TP53BP2, UBE2K, WSB2, THOC6, UBE2J2, POLR3B, THAP3, LDLRAP1, SUB1, C19orf53, NMT1, GSK3A, TOMM70, ATP13A1, GSS, MTF1, FOXK1, IKZF1, PARD3, TUBB, MNT, CEP55, ITGA10, PMAIP1, PEX6, SETD1B, ZBTB2, NIFK, DHX9, GRAP, ATP1B3, CDIN1, KDM2A, CYB5R4, DBR1, PDCD11, H2AC20, SAP18, XPO6, TXNRD1, WSB1, DCAF15, ADAMTSL4, VCL, MAK16, SEPTIN9, PARD6B, KCNQ5, ACIN1, EP300, EFL1, DOCK5, RPF1, ARHGEF7, VDAC2, H2BC18, EZH2, RER1, ETNK1, HNF1B, DYRK1A, ELMO2, MINDY1, CDKN2B, ABCF1, BCAR1, TARDBP, BAK1, APAF1, BAX, ILK, CDAN1, WWTR1, TEAD1, SS18, SMARCD1, CCDC47, FOSL1, MBNL1, THAP11, MARCHF5, VPS29, USP46, GOLPH3L, TXNL4B, CIART, ECM1, BCL2, AFDN, SETDB1, SMG7, TADA2B, TCF3, PPIAL4G, CTSS, DNM2, BCL2L2, BUD23, ZDHHC5, CBFB

Column: ppat.1014665.s001.xlsx-MARCHF5_Top_100_Codependencies-Gene
Genes (100): LSM14A, EIF4E2, MYB, SETDB1, MEF2C, ACSL4, CLTC, GCLC, SLC5A3, PMAIP1, DYRK1A, TADA1, G3BP2, EVA1A, RBBP7, CBFB, SMG7, YTHDC1, RBM33, ITGAV, RBM15, CENPF, FBXO7, C19orf53, RUNX1, IPO5, ZNHIT3, TCF3, POU5F1B, PRDM1, PSMB7, UBAP1, IKZF1, DNM2, MTF1, C3orf38, ATP6AP1, SPI1, DENND4A, FBXO11, FAF2, TSC2, MNT, CCND2, MCL1, VPS18, RNF19A, MSN, GFI1, EP300, PAPPA2, ELMO2, GIGYF2, B3GNT2, RPS3, GSS, BCL2, ATP1B3, PEDS1, ATXN7, SUPT20H, GCLM, RER1, UBE2J2, RAB7A, SMARCD1, STK17B, MARCHF6, CDKN1A, DMXL1, BAX, RPRD2, NMT1, THAP3, FERMT2, ATP13A1, ARHGAP45, VDAC1, UBE2K, ZNF593, STX4, H4C16, TSPAN4, JUN, VDAC2, BAK1, TAOK1, OSBPL11, VPS33A, ATP6AP2, ALAS1, BCL2L2, HERPUD1, GPR22, SIK3, TADA2B, FLI1, UBIAD1, COX7A2, MBNL1

Column: ppat.1014665.s002.xlsx-Antibodies-Target
Genes (8): BAD, MCL1, MAVS, PMAIP1, MARCHF5, IRF3, BID, BCL2L11
